Paper: PMC3048922
Source: Rummagene, which extracts columns of genes from supplementary tables. Genes are given as human symbols even where the study used another organism, and not in the table's order.

Column: v1.xml-Table_2-Gene_Name
Genes (11): ADAM12, PSG2, PSG11, PSG7, PAPPA, PAEP, ISM2, CGA, PSG1, PSG9, CSH1
